Source: Rummagene, which extracts columns of genes from supplementary tables. Genes are given as human symbols even where the study used another organism, and not in the table's order.

Genes (2191): A2M AAMP ABCA1 ABCC4 ABCG1 ABI1 ABL1 ACAA1 ACAP1 ACE2 ACHE ACKR1 ACKR2 ACKR3 ACKR4 ACO1 ACTA1 ACTB ACTG1 ACTR2 ACTR3 ACVR1B ACVR1C ACVR2A ACVR2B ACVRL1 ADA2 ADAD1 ADAM10 ADAM33 ADAR ADARB1 ADCY1 ADCY2 ADCY3 ADCY4 ADCY5 ADCY6 ADCY7 ADCY8 ADCY9 ADCYAP1R1 ADIPOQ ADIPOR1 ADIPOR2 ADM ADM2 ADRB1 ADRB2 ADRM1 AEN AGER AGFG1 AGR2 AGRP AGT AGTR1 AGTR2 AHNAK AHR AHSG AICDA AIM2 AIMP1 AIP AIRE AKAP10 AKIRIN2 AKNA AKT1 AKT1S1 AKT2 AKT3 ALB AMBN AMELX AMFR AMH AMHR2 ANGPT1 ANGPT4 ANGPTL1 ANGPTL2 ANGPTL3 ANGPTL4 ANGPTL5 ANGPTL6 ANGPTL7 ANKRD17 ANO6 ANOS1 ANXA1 ANXA2 ANXA4 ANXA6 AP3B1 APCS APLN APLNR APOA1 APOBEC3A APOBEC3B APOBEC3C APOBEC3D APOBEC3F APOBEC3G APOBEC3H APOD APOH APOL1 APOM APP AQP3 AQP9 AR ARAF AREG ARF6 ARG1 ARG2 ARHGAP15 ARHGEF2 ARPC1A ARPC2 ARPC3 ARPC4 ARPC5 ARRB1 ARRB2 ART1 ARTN ASCC3 ATF1 ATF2 ATF3 ATF4 ATG12 ATG16L1 ATG5 ATG9A ATRIP AVP AVPR1A AVPR1B AVPR2 AXL AZGP1 AZI2 AZU1 B2M BACH2 BAD BAIAP2 BCAR1 BCL10 BCL2 BCL2A1 BCL2L1 BCL3 BDKRB2 BDNF BECN1 BGN BID BIRC2 BIRC3 BIRC5 BLNK BMP1 BMP10 BMP15 BMP2 BMP3 BMP4 BMP5 BMP6 BMP7 BMP8A BMP8B BMPR1A BMPR1B BMPR2 BMX BPHL BPI BPIFA1 BPIFA2 BPIFA3 BPIFB1 BPIFB2 BPIFB3 BPIFB4 BPIFB6 BPIFC BRAF BRD8 BRK1 BRS3 BST2 BTC BTK BTN3A1 BTN3A2 BTN3A3 C1QA C1QB C1QBP C1QC C1QTNF3 C1R C1RL C1S C2 C3 C3AR1 C4A C4B C4BPA C4BPB C5 C5AR1 C5AR2 C6 C7 C8A C8B C8G C9 CACTIN CACYBP CALCA CALCB CALCOCO2 CALCR CALCRL CALM1 CALM2 CALM3 CALR CAMK2A CAMK4 CAMKK2 CAMP CANX CAPRIN1 CAPZA1 CAPZA2 CARD11 CARD16 CARD6 CARD9 CASP1 CASP10 CASP3 CASP4 CASP6 CASP7 CASP8 CASP9 CAT CAV1 CBL CBLB CBLC CCDC88A CCK CCL1 CCL11 CCL13 CCL14 CCL15 CCL16 CCL17 CCL18 CCL19 CCL2 CCL20 CCL21 CCL22 CCL23 CCL24 CCL25 CCL26 CCL27 CCL28 CCL3 CCL3L1 CCL4 CCL4L2 CCL5 CCL7 CCL8 CCNA2 CCNT1 CCR1 CCR10 CCR2 CCR3 CCR4 CCR5 CCR6 CCR7 CCR8 CCR9 CCRL2 CD14 CD180 CD19 CD1A CD1B CD1C CD1D CD1E CD200 CD209 CD22 CD244 CD247 CD27 CD274 CD28 CD300A CD300E CD300LB CD300LF CD320 CD36 CD37 CD3D CD3E CD3G CD4 CD40 CD40LG CD46 CD48 CD53 CD55 CD59 CD5L CD63 CD70 CD72 CD74 CD79A CD79B CD80 CD81 CD86 CD8A CD8B CDC42 CDH1 CDK1 CDK4 CDK6 CDK9 CDKN1A CDKN1B CDKN2A CDNF CEACAM1 CEACAM8 CEBPA CEBPB CEBPD CEBPE CELA1 CER1 CETP CFB CFD CFH CFI CFL1 CFLAR CFP CFTR CGA CGAS CGB1 CGB2 CGB3 CGB5 CGB7 CGB8 CHGA CHGB CHID1 CHIT1 CHP1 CHP2 CHUK CIITA CISH CKLF CLCF1 CLDN4 CLEC10A CLEC11A CLEC1B CLEC4A CLEC4C CLEC4D CLEC4E CLEC4M CLEC5A CLEC6A CLEC7A CLEC9A CLTC CLU CMA1 CMKLR1 CMTM1 CMTM2 CMTM3 CMTM4 CMTM5 CMTM6 CMTM7 CMTM8 CNOT4 CNOT8 CNPY3 CNTF CNTFR COLEC10 COLEC12 COPS5 COPS8 CORO1A CORO2A CORT COX5B CP CR1 CR2 CRABP1 CRABP2 CRCP CREB1 CREBBP CRH CRHR1 CRHR2 CRIM1 CRIPTO CRISP3 CRK CRKL CRLF1 CRLF2 CRLF3 CRP CSF1 CSF1R CSF2 CSF2RA CSF2RB CSF3 CSF3R CSH1 CSH2 CSHL1 CSK CSPG5 CSRP1 CST4 CTCF CTF1 CTLA4 CTNNAL1 CTNNB1 CTSB CTSD CTSE CTSG CTSH CTSK CTSL CTSS CX3CL1 CX3CR1 CXCL1 CXCL10 CXCL11 CXCL12 CXCL13 CXCL14 CXCL16 CXCL17 CXCL2 CXCL3 CXCL5 CXCL6 CXCL8 CXCL9 CXCR1 CXCR2 CXCR3 CXCR4 CXCR5 CXCR6 CYBA CYBB CYFIP2 CYLD CYSLTR1 CYSLTR2 CYTIP DAB2IP DAXX DCD DCK DCN DDIT3 DDOST DDX1 DDX17 DDX21 DDX3X DDX41 DDX60 DEFA1 DEFA1B DEFA3 DEFA4 DEFA5 DEFA6 DEFB1 DEFB103A DEFB103B DEFB104A DEFB104B DEFB105A DEFB105B DEFB106A DEFB106B DEFB107A DEFB107B DEFB108B DEFB110 DEFB112 DEFB113 DEFB114 DEFB115 DEFB116 DEFB118 DEFB119 DEFB121 DEFB123 DEFB124 DEFB125 DEFB126 DEFB127 DEFB128 DEFB129 DEFB132 DEFB134 DEFB135 DEFB136 DEFB4A DEFB4B DES DHCR24 DHX33 DHX36 DHX58 DHX9 DICER1 DKK1 DLK1 DLL4 DMBT1 DNM1L DOCK1 DOK3 DR1 DTX4 DUOX1 DUOX2 DUSP1 DUSP10 DUSP16 DUSP3 DUSP4 DUSP6 DUSP7 DYNC2I2 E2F1 E2F6 EBI3 ECD ECSIT EDIL3 EDN1 EDN2 EDN3 EDNRA EDNRB EED EFTUD2 EGF EGFR EGLN2 EGR1 EHMT2 EIF2AK2 EIF4E ELANE ELAVL1 ELF1 ELF4 ELK1 ELMO1 ELMO2 ELMOD2 ELN ELP2 ENDOU ENG EP300 EPGN EPO EPOR EPPIN EPS8 ERAP1 ERAP2 ERBB2 ERBB3 ERBB4 EREG ERMAP ERN1 ESM1 ESR1 ESR2 ESRRA ESRRB ESRRG ETS1 F11 F12 F2R F2RL1 F2RL2 F2RL3 FABP12 FABP2 FABP3 FABP4 FABP5 FABP6 FABP7 FABP9 FADD FAM3B FAM3C FAM3D FANCC FAS FASLG FBXO9 FBXW5 FCER1A FCER1G FCGR1A FCGR2A FCGR2B FCGR3A FCGR3B FCGRT FCN1 FCN2 FCN3 FFAR2 FGA FGF1 FGF10 FGF11 FGF12 FGF13 FGF14 FGF16 FGF17 FGF18 FGF19 FGF2 FGF20 FGF21 FGF22 FGF23 FGF3 FGF4 FGF5 FGF6 FGF7 FGF8 FGF9 FGFR1 FGFR2 FGFR3 FGFR4 FGFRL1 FGR FIGNL2 FLI1 FLT1 FLT3 FLT3LG FLT4 FOS FOXA1 FOXA2 FOXO1 FOXO3 FOXO4 FPR1 FPR2 FREM1 FRS2 FSHB FSHR FSTL1 FURIN FXR1 FYN FZD1 G3BP1 GAB1 GAB2 GAL GALP GALR2 GALR3 GAS6 GAST GATA3 GATA4 GATA6 GBP2 GCG GCGR GDF1 GDF10 GDF11 GDF15 GDF2 GDF3 GDF5 GDF6 GDF7 GDF9 GDNF GFAP GH1 GH2 GHR GHRH GHRHR GHRL GHSR GIP GIPR GJA1 GKN1 GLI1 GLP1R GLP2R GLRX GMFB GMFG GNAI1 GNAI2 GNAI3 GNB2 GNLY GNRH1 GNRH2 GNRHR GOPC GP2 GPER1 GPHA2 GPHB5 GPI GPR17 GPR32 GPR33 GPSM1 GRAP2 GRB2 GREM1 GREM2 GRK2 GRK5 GRN GRP GSDMA GSDMB GSK3A GSK3B GSTM1 GSTP1 GUCA2A GZMB GZMM HACE1 HAMP HAVCR2 HBEGF HCK HCST HDAC1 HDAC11 HDAC2 HDGF HERC5 HFE HGF HIF1A HIF1AN HLA-A HLA-B HLA-C HLA-DMA HLA-DMB HLA-DOA HLA-DOB HLA-DPA1 HLA-DPB1 HLA-DQA1 HLA-DQA2 HLA-DQB1 HLA-DRA HLA-DRB1 HLA-DRB5 HLA-E HLA-F HLA-G HMGB1 HMGB2 HMGB3 HMGN2 HMOX1 HNF4A HNF4G HNRNPL HOXA9 HRAS HRG HRH4 HSF1 HSP90AA1 HSP90AB1 HSP90B1 HSPA14 HSPA1A HSPA1B HSPA1L HSPA2 HSPA4 HSPA5 HSPA6 HSPA8 HSPBP1 HSPD1 HTN1 HTN3 HTR1A HTR3A HTR3B HTR3C HTR3D HTR3E IAPP ICAM1 ICAM2 ICOS IDO1 IFI16 IFI27 IFI30 IFI6 IFIH1 IFIT1 IFIT2 IFIT3 IFIT5 IFITM1 IFITM2 IFITM3 IFNA1 IFNA10 IFNA13 IFNA14 IFNA16 IFNA17 IFNA2 IFNA21 IFNA4 IFNA5 IFNA6 IFNA7 IFNA8 IFNAR1 IFNAR2 IFNB1 IFNE IFNG IFNGR1 IFNGR2 IFNK IFNL1 IFNL2 IFNL3 IFNLR1 IFNW1 IFRD1 IGF1 IGF1R IGF2 IGF2R IGLL5 IKBKB IKBKE IKBKG IL10 IL10RA IL10RB IL11 IL11RA IL12A IL12B IL12RB1 IL12RB2 IL13 IL13RA1 IL13RA2 IL15 IL15RA IL16 IL17A IL17B IL17C IL17D IL17F IL17RA IL17RB IL17RC IL17RD IL17RE IL18 IL18R1 IL18RAP IL19 IL1A IL1B IL1R1 IL1R2 IL1RAP IL1RAPL1 IL1RN IL2 IL20 IL20RA IL20RB IL21 IL21R IL22 IL22RA1 IL22RA2 IL23A IL23R IL24 IL25 IL26 IL27 IL27RA IL2RA IL2RB IL2RG IL3 IL31 IL31RA IL32 IL33 IL33R IL34 IL36A IL36B IL36G IL36R IL36RN IL37 IL38 IL3RA IL4 IL4R IL5 IL5RA IL6 IL6R IL6ST IL7 IL7R IL9 IL9R ILF3 ILK IMPDH2 ING4 INHA INHBA INHBB INHBC INHBE INPP5D INS INS-IGF2 INSIG1 INSL3 INSL4 INSL5 INSL6 INSR IP6K1 IPO7 IRAK1 IRAK1BP1 IRAK2 IRAK3 IRAK4 IREB2 IRF1 IRF2 IRF2BP1 IRF3 IRF4 IRF5 IRF6 IRF7 IRF8 IRF9 IRGM IRS1 IRS2 ISG15 ISG20 ISG20L2 ITCH ITGA3 ITGAL ITGAM ITGAV ITGAX ITGB1 ITGB2 ITGB3 ITGB5 ITK ITPR1 ITPR2 ITPR3 JAG1 JAG2 JAK1 JAK2 JAK3 JAM3 JUN JUND KAT2B KCNH2 KCNIP4 KCNJ8 KDM1A KDR KHSRP KIR2DL1 KIR2DL3 KIR2DL4 KIR3DL1 KIR3DL2 KIR3DL3 KIT KITLG KL KLB KLK1 KLKB1 KLRC1 KLRC2 KLRC3 KLRC4 KLRD1 KLRG1 KLRK1 KNG1 KPNA1 KRAS LACRT LAIR1 LALBA LANCL1 LAT LAT2 LBP LCK LCN1 LCN10 LCN12 LCN15 LCN2 LCN6 LCN8 LCN9 LCNL1 LCP2 LEAP2 LECT2 LEFTY1 LEFTY2 LEP LEPR LGALS1 LGALS2 LGALS3 LGALS4 LGALS8 LGALS9 LGMN LGR4 LGR5 LGR6 LHB LHCGR LIF LIFR LILRA2 LILRA4 LILRA5 LILRB3 LIMK1 LIMS1 LMBR1 LMBR1L LPA LPCAT2 LPP LRP1 LRRFIP1 LRRFIP2 LRRK2 LRSAM1 LST1 LTA LTB LTB4R LTB4R2 LTBP1 LTBP2 LTBP3 LTBP4 LTBR LTF LY86 LY9 LY96 LYN LYZ LZTS1 MAFB MALT1 MANF MAP1LC3C MAP2K1 MAP2K2 MAP2K3 MAP2K4 MAP2K6 MAP2K7 MAP3K1 MAP3K12 MAP3K14 MAP3K3 MAP3K4 MAP3K5 MAP3K7 MAP3K8 MAP4K2 MAPK1 MAPK10 MAPK11 MAPK14 MAPK3 MAPK7 MAPK8 MAPK9 MAPKAP1 MAPKAPK2 MAPKAPK3 MAPT MARCO MASP1 MASP2 MAVS MBL2 MC1R MC2R MC3R MC4R MCHR1 MCHR2 MDK MDM2 MEF2A MEF2C MEFV MERTK MET MFF MFN1 MFN2 MIA MICA MICB MID1 MID2 MIF MKNK1 MLN MLNR MLST8 MMP12 MMP7 MMP8 MMP9 MOV10 MPL MPO MR1 MRGPRX2 MS4A2 MSR1 MST1R MSTN MTA1 MTNR1A MTNR1B MTOR MUC1 MUC4 MUC5AC MUL1 MX1 MX2 MYC MYD88 MYDGF MYH2 MYH9 MYO10 MYO1C NAIP NAMPT NCF1 NCF2 NCK1 NCK2 NCKAP1 NCKAP1L NCKIPSD NCR1 NCR2 NCR3 NDP NDRG1 NDUFA13 NEDD4 NENF NEO1 NEU1 NFAT5 NFATC1 NFATC2 NFATC3 NFATC4 NFE2L2 NFIL3 NFKB1 NFKB2 NFKBIA NFKBIB NFKBIE NFKBIZ NFYA NFYB NFYC NGF NGFR NKIRAS1 NKIRAS2 NLRC3 NLRC4 NLRC5 NLRP1 NLRP10 NLRP11 NLRP12 NLRP13 NLRP14 NLRP2 NLRP3 NLRP4 NLRP5 NLRP6 NLRP7 NLRP8 NLRP9 NLRX1 NMB NMBR NOD1 NOD2 NODAL NOS1 NOS2 NOTCH1 NOX1 NOX3 NOX4 NOX5 NOXA1 NPFF NPPA NPPB NPPC NPR1 NPR3 NPY NR0B1 NR0B2 NR1D1 NR1D2 NR1H2 NR1H3 NR1H4 NR1I2 NR1I3 NR2C1 NR2C2 NR2E1 NR2E3 NR2F1 NR2F2 NR2F6 NR3C1 NR3C2 NR4A1 NR4A2 NR4A3 NR5A1 NR5A2 NR6A1 NRAS NRG1 NRG2 NRG3 NRG4 NRIP1 NRP1 NRP2 NRTN NTF3 NTF4 NTN1 NTS NUDT6 NUMBL NUP153 NUP214 NXN OAS1 OAS2 OAS3 OASL OBP2A OBP2B OGFR OGN OLFM4 OLR1 OPRD1 OPRK1 OPRL1 OPRM1 OPTN ORM1 ORM2 ORMDL3 OSGIN1 OSM OSMR OSTN OTUB1 OTUB2 OTUD5 OXT OXTR P2RX7 P2RY14 PACSIN1 PADI4 PAEP PAK1 PAK2 PAK3 PAK4 PAK5 PAK6 PALM3 PANX1 PARD3 PCBP1 PCBP2 PCSK1 PCSK2 PDCD1 PDCD1LG2 PDE12 PDE1A PDE1B PDE1C PDF PDGFA PDGFB PDGFC PDGFD PDGFRA PDGFRB PDGFRL PDIA2 PDIA3 PDK1 PDPK1 PDYN PELI1 PELI2 PELI3 PENK PF4 PF4V1 PGC PGF PGLYRP1 PGLYRP2 PGLYRP3 PGLYRP4 PGR PGRMC2 PHLPP1 PHLPP2 PI15 PI3 PIAS1 PIAS2 PIAS3 PIAS4 PIK3AP1 PIK3C3 PIK3CA PIK3CB PIK3CD PIK3CG PIK3R1 PIK3R2 PIK3R3 PIK3R4 PIK3R5 PIN1 PKLR PKN1 PLA2G2A PLA2G4A PLA2G6 PLAU PLAUR PLCG1 PLCG2 PLCL1 PLD2 PLEC PLG PLK1 PLSCR1 PLTP PLXNA1 PLXNA2 PLXNA3 PLXNA4 PLXNB1 PLXNB2 PLXNB3 PLXNC1 PLXND1 PMAIP1 PMCH PML PMP2 PNOC POLR1C POLR1D POLR2E POLR2F POLR2H POLR2K POLR2L POLR3A POLR3B POLR3C POLR3D POLR3E POLR3F POLR3G POLR3GL POLR3H POLR3K POMC POSTN PPARA PPARD PPARG PPARGC1A PPARGC1B PPBP PPIA PPP1CA PPP1CC PPP2R5D PPP3CA PPP3CB PPP3CC PPP3R1 PPP3R2 PPP4C PPY PQBP1 PRDX1 PRDX2 PRF1 PRKACA PRKACB PRKACG PRKAR1A PRKAR1B PRKAR2A PRKAR2B PRKCA PRKCB PRKCD PRKCE PRKCG PRKCQ PRKCSH PRKD1 PRKDC PRKRA PRKX PRL PRLH PRLHR PRLR PRMT1 PROC PROCR PROK1 PROK2 PROS1 PRSS3 PRTN3 PSMA7 PSMB8 PSMC1 PSMC2 PSMC3 PSMC4 PSMC5 PSMC6 PSMD1 PSMD10 PSMD11 PSMD13 PSMD14 PSMD2 PSMD3 PSMD4 PSMD5 PSMD6 PSMD7 PSMD8 PSME1 PSME2 PSME3 PSPN PSTPIP1 PTAFR PTCH1 PTEN PTGDR PTGDR2 PTGDS PTGER1 PTGER2 PTGER3 PTGER4 PTGES PTGES2 PTGFR PTGS2 PTH PTH1R PTH2 PTH2R PTHLH PTK2 PTK2B PTMA PTN PTPN11 PTPN2 PTPN6 PTPRC PTX3 PURA PYCARD PYDC1 PYY QPCT QRFP R3HDML RAB11A RABEP1 RABEP2 RAC1 RAC2 RAC3 RAD21 RAD23A RAET1E RAET1G RAET1L RAF1 RAG1 RANBP9 RARA RARB RARG RARRES2 RASGEF1B RASGRP1 RASGRP3 RB1 RBCK1 RBP1 RBP2 RBP4 RBP5 RBP7 RCAN1 RCOR1 REG1A REG3G REL RELA RELB REST RETN RETNLB RFTN1 RFX5 RFXANK RFXAP RGMB RGS2 RHBDF2 RHOA RICTOR RIGI RIPK1 RIPK2 RIPK3 RLN1 RLN2 RLN3 RNASE2 RNASE3 RNASE7 RNASEL RNF125 RNF135 RNF31 RNF41 RNF5 ROBO1 ROBO2 ROBO3 RORA RORB RORC RPL19 RPS19 RPS27A RPS6KA1 RPS6KA2 RPS6KA3 RPS6KA4 RPS6KA5 RPS6KB2 RSAD2 RUNX3 RUSC1 RXFP1 RXFP2 RXFP3 RXRA RXRB RXRG S100A1 S100A10 S100A11 S100A12 S100A13 S100A14 S100A16 S100A2 S100A3 S100A5 S100A6 S100A7 S100A7A S100A8 S100A9 S100B S100G S100P S100Z S1PR1 S1PR2 SAA1 SAA2 SAMHD1 SARM1 SBDS SCAF11 SCAMP5 SCARB1 SCARF1 SCG2 SCGB3A1 SCGB3A2 SCN5A SCT SCTR SDC1 SDC2 SDC3 SDC4 SEBOX SECTM1 SELE SEM1 SEMA3A SEMA3B SEMA3C SEMA3D SEMA3E SEMA3F SEMA3G SEMA4A SEMA4B SEMA4C SEMA4D SEMA4F SEMA4G SEMA5A SEMA5B SEMA6A SEMA6B SEMA6C SEMA6D SEMA7A SEMG1 SEMG2 SENP2 SERPINA3 SERPINB9 SERPIND1 SERPINE1 SERPING1 SFTPA1 SFTPA2 SFTPD SH2D1A SH2D1B SH3BP2 SHARPIN SHC1 SHC2 SHC3 SHC4 SIAH1 SIAH2 SIGIRR SIGLEC1 SIGLEC10 SIGLEC11 SIGLEC14 SIGLEC15 SIGLEC5 SIGLEC6 SIGLEC7 SIGLEC8 SIGLEC9 SIKE1 SIRPA SIRPB1 SIRT1 SIRT2 SIVA1 SKIC2 SKP2 SLAMF1 SLAMF6 SLAMF7 SLAMF8 SLAMF9 SLC10A2 SLC11A1 SLC15A4 SLC22A17 SLC22A3 SLC25A46 SLC29A3 SLC2A11 SLC40A1 SLIT1 SLIT2 SLPI SLURP1 SLX4 SMAD3 SMAD4 SMAD6 SMAD7 SMAP2 SMARCA2 SMARCA4 SMARCE1 SNAP23 SNCA SNX27 SOCS1 SOCS2 SOCS3 SOCS5 SOCS6 SOD1 SORT1 SOS1 SOS2 SP1 SPAG11A SPAG11B SPHK1 SPI1 SPINK5 SPON2 SPP1 SQSTM1 SRC SREBF1 SREBF2 SRPK1 SRPK2 SSC5D SST SSTR1 SSTR2 SSTR5 STAB2 STAP2 STAT1 STAT2 STAT3 STAT4 STAT5A STAT5B STAT6 STC1 STC2 STIM1 STING1 STUB1 SUGT1 SWAP70 SYK SYP SYTL1 TAB1 TAB2 TAB3 TAC1 TACR1 TANK TAP1 TAP2 TAPBP TAPBPL TAX1BP1 TBK1 TBKBP1 TCF4 TCF7L2 TCHHL1 TEC TECPR1 TEK TFR2 TFRC TG TGFA TGFB1 TGFB2 TGFB3 TGFBR1 TGFBR2 TGFBR3 THBS1 THEM4 THPO THRA THRB TICAM1 TICAM2 TIE1 TIFA TINAGL1 TIPE2 TIRAP TK2 TKFC TLR1 TLR10 TLR2 TLR3 TLR4 TLR5 TLR6 TLR7 TLR8 TLR9 TMED7 TMPRSS6 TMSB10 TMSB15A TMSB15B TMSB4X TMSB4Y TNC TNF TNFAIP3 TNFRSF10A TNFRSF10B TNFRSF10C TNFRSF10D TNFRSF11A TNFRSF11B TNFRSF12A TNFRSF13B TNFRSF13C TNFRSF14 TNFRSF17 TNFRSF18 TNFRSF19 TNFRSF1A TNFRSF1B TNFRSF21 TNFRSF25 TNFRSF4 TNFRSF6B TNFRSF8 TNFRSF9 TNFSF10 TNFSF11 TNFSF12 TNFSF13 TNFSF13B TNFSF14 TNFSF15 TNFSF18 TNFSF4 TNFSF8 TNFSF9 TNIP1 TNIP3 TNK1 TNRC6A TNRC6B TNRC6C TOLLIP TOR2A TP53 TP63 TP73 TPM2 TPP2 TPSB2 TPST1 TPT1 TRADD TRAF1 TRAF2 TRAF3 TRAF5 TRAF6 TRAFD1 TRAIP TRAT1 TREM1 TREM2 TREML1 TREML2 TREX1 TRH TRHR TRIB2 TRIB3 TRIM10 TRIM11 TRIM13 TRIM14 TRIM15 TRIM21 TRIM22 TRIM23 TRIM24 TRIM25 TRIM26 TRIM27 TRIM28 TRIM31 TRIM32 TRIM35 TRIM36 TRIM37 TRIM38 TRIM42 TRIM45 TRIM47 TRIM49 TRIM5 TRIM50 TRIM55 TRIM56 TRIM58 TRIM6 TRIM60 TRIM61 TRIM62 TRIM63 TRIM65 TRIM66 TRIM67 TRIM7 TRIM71 TRIM8 TRIM9 TRPC4AP TRPM2 TRPV2 TSC1 TSC2 TSC22D3 TSHB TSHR TSLP TTC6 TUBB3 TUFM TXK TXLNA TXN TXNIP TYK2 TYMP TYRO3 TYROBP UBA52 UBA7 UBB UBC UBD UBE2D1 UBE2D2 UBE2D3 UBE2L6 UBE2N UBE2V1 UBE2V2 UBE2W UBQLN1 UBR1 UBXN1 UCHL1 UCN UCN2 UCN3 UCP2 ULBP1 ULBP2 ULBP3 ULK1 UMODL1 UNC5CL UNC93B1 USP17L11 USP2 USP4 USP7 UTS2 UTS2B VASP VAV1 VAV2 VAV3 VCAM1 VDR VEGFA VEGFB VEGFC VEGFD VENTX VGF VIM VIP VIPR1 VIPR2 VLDLR VNN1 VPS45 VTN WAS WASF2 WASL WDR62 WFDC12 WFDC2 WFIKKN1 WIPF1 WIPF2 WIPF3 WNT2B WNT3A WNT5A WNT9B XBP1 XCL1 XCL2 XCR1 XDH XIAP XRCC5 XRCC6 YES1 YWHAB YWHAE YY1 ZAP70 ZBP1 ZBTB1 ZBTB16 ZC3H12A ZC3HAV1 ZC3HAV1L ZFPM1 ZFPM2 ZMYND11 ZYX
Column: 12920_2022_1184_MOESM3_ESM.xlsx-Table_S7-Table_S7_Univariate_cox_results
Caption: CIBERSORT algorithm. Feature engineering was conducted to filter OS-unrelated and cluster2-irrelevant variables (Additional file **3**)  Additional file 3. Supplementary Tables (S7-21)

Genes (320): AAMP ABL1 ACAP1 ACKR1 ACTA1 ACTB ACTG1 ADAR ADCY1 ADIPOQ ADIPOR1 AP3B1 APOBEC3B APOBEC3D APOBEC3H APOD ARAF ARHGAP15 ARHGEF2 ATF4 ATG12 ATG16L1 ATG9A AZU1 BCAR1 BMP2 BPIFB1 BPIFB2 BRD8 BST2 BTK C1QBP C5AR2 C8A C9 CACYBP CALM3 CANX CASP10 CASP9 CCL11 CCL14 CCL19 CCR10 CCR6 CCR7 CD19 CD1D CD1E CD200 CD27 CD3D CD79A CD79B CDKN2A CEACAM8 CEBPA CGB8 CLEC10A CLEC4E CLEC6A CLEC7A CLEC9A CMTM1 CMTM6 COPS5 CORO1A CR2 CRABP1 CRH CRHR2 CSH2 CTCF CTF1 CTNNAL1 CTSL CX3CL1 CX3CR1 CXCL1 CXCL13 CXCL17 CXCL5 CXCL6 CXCL9 CYTIP DDIT3 DDX3X DDX41 DEFB1 DEFB114 DEFB123 DEFB132 DHX33 DKK1 DUSP3 DUSP4 ELANE ELAVL1 ELK1 ELMO1 ELMOD2 EREG ESR1 F2RL1 FAM3B FAS FFAR2 FGF23 FGF5 FGFR2 FGFR3 FGFRL1 G3BP1 GAL GATA4 GCG GDF2 GHRL GIP GLP2R GLRX GNRHR GPSM1 GSK3A HLA-DOB HNF4A HNF4G HOXA9 HSF1 HSP90AA1 HSPA1L HSPA4 HSPA8 HSPD1 HTR3A IFNA1 IFNA13 IFNA4 IFNA8 IFNE IFNGR1 IFNGR2 IGLL5 IKBKE IKBKG IL11 IL17RC IL17RD IL18RAP IL20RA IL23R IL2RG IL3 IL34 IL36G IL36R IMPDH2 INHA INSL4 IP6K1 IPO7 IRAK1 IRS1 IRS2 ITGB1 ITK JAK3 KDM1A KITLG KLRG1 KNG1 LCN1 LCN10 LCN6 LECT2 LY9 MAP2K4 MAP3K5 MAP3K7 MAP3K8 MAPK7 MAPK8 MAPK9 MBL2 MC3R MFF MID2 MLST8 MR1 MS4A2 MUC5AC MYDGF MYO1C NCKIPSD NCR3 NEDD4 NOS1 NR1H4 NRG4 NUMBL OSTN OTUD5 PDF PDYN PELI1 PF4 PF4V1 PGLYRP2 PIK3R1 PIK3R3 PIN1 PLK1 PLXNA3 POLR2E POLR2L POLR3A POLR3D POLR3G PPARGC1A PPP3R2 PRKCB PRKCG PRLR PROK1 PRTN3 PSMA7 PSMC5 PSMD4 PTGDS PTH PTPN11 PTPN6 PYCARD QRFP RABEP1 RAD21 RAF1 RARB RB1 RBCK1 RBP5 REG3G RNF31 SAA1 SAA2 SCG2 SCN5A SDC1 SEMA3B SEMA4G SEMA7A SHARPIN SHC1 SIRPA SLAMF1 SLAMF6 SLAMF9 SLC15A4 SLX4 SNX27 SOCS1 SPP1 SQSTM1 STC1 STC2 STING1 SUGT1 SYTL1 TBK1 THEM4 TICAM1 TLR10 TLR2 TLR5 TMSB15B TNFRSF12A TNFRSF13B TNFRSF13C TNFRSF17 TNFRSF4 TNFSF10 TNFSF11 TNFSF15 TNFSF18 TPM2 TPSB2 TRIB2 TRIB3 TRIM10 TRIM11 TRIM15 TRIM28 TRIM32 TRIM37 TRIM38 TRIM47 TRIM55 TRIM6 TRIM60 TRPC4AP TSC22D3 TSHR TXN TYMP UBB UBD UBE2D2 ULK1 UMODL1 VASP VEGFC VGF VIPR2 VTN WNT3A XCR1 XRCC5 YWHAE ZAP70 ZBP1
Column: 12920_2022_1184_MOESM3_ESM.xlsx-Table_S8-Table_S8_Different_variables_between_cluster_2_and_non-cluster2
Caption: CIBERSORT algorithm. Feature engineering was conducted to filter OS-unrelated and cluster2-irrelevant variables (Additional file **3**)  Additional file 3. Supplementary Tables (S7-21)

Genes (36): ABL1 ARAF ARHGAP15 ARHGEF2 CCL19 CD19 CD27 CMTM1 CR2 CTF1 CX3CR1 CXCL9 DDX41 EREG F2RL1 FFAR2 FGFRL1 HSPA1L HSPA8 IMPDH2 IP6K1 MYO1C PDF PRTN3 RBP5 RNF31 SAA1 SAA2 SEMA3B SHC1 THEM4 TLR2 TNFRSF12A TNFRSF13C TNFSF15 TRIM6
Column: 12920_2022_1184_MOESM3_ESM.xlsx-Table_S9-Table_S9_Lasso_result_of_feature_engineering
Caption: CIBERSORT algorithm. Feature engineering was conducted to filter OS-unrelated and cluster2-irrelevant variables (Additional file **3**)  Additional file 3. Supplementary Tables (S7-21)

Genes (25): ABL1 ARAF ARHGEF2 CMTM1 CR2 CTF1 CX3CR1 CXCL9 DDX41 F2RL1 FFAR2 FGFRL1 HSPA1L IMPDH2 PRTN3 SAA1 SAA2 SEMA3B SHC1 THEM4 TLR2 TNFRSF12A TNFRSF13C TNFSF15 TRIM6
Column: 12920_2022_1184_MOESM3_ESM.xlsx-Table_S10-Table_S10_Poor_Prognosis_Signature_PPS
Caption: CIBERSORT algorithm. Feature engineering was conducted to filter OS-unrelated and cluster2-irrelevant variables (Additional file **3**)  Additional file 3. Supplementary Tables (S7-21)

Genes (30): ADAMTS12 APOB CACNA1E CSMD1 CSMD3 FAT3 FLG HCN1 HYDIN KEAP1 KRAS LRP1B MUC16 MUC5B NAV3 PAPPA2 PCDH15 RP1L1 RYR2 RYR3 SCN1A SI SYNE1 TNN TNR TP53 TTN USH2A XIRP2 ZFHX4
Column: 12920_2022_1184_MOESM3_ESM.xlsx-Table_S14-Table_S14_Mutation_frequency_in_each_clusters
Caption: CIBERSORT algorithm. Feature engineering was conducted to filter OS-unrelated and cluster2-irrelevant variables (Additional file **3**)  Additional file 3. Supplementary Tables (S7-21)

Genes (31): ADAMTS12 ANK2 ANKRD30A APOB BRINP3 C2 CNTNAP5 COL11A1 CPS1 CSMD3 CUBN ERICH3 FLG KEAP1 LRP1B MUC16 NAV3 PAPPA2 PKHD1L1 RYR2 RYR3 SPTA1 SYNE1 TP53 TTN UNC79 USH2A VCAN XIRP2 ZFHX4 ZNF536
Column: 12920_2022_1184_MOESM3_ESM.xlsx-Table_S14-Unnamed_3
Caption: CIBERSORT algorithm. Feature engineering was conducted to filter OS-unrelated and cluster2-irrelevant variables (Additional file **3**)  Additional file 3. Supplementary Tables (S7-21)

Genes (31): ASPM C3 CDH10 CNTNAP5 COL11A1 COL6A3 CSMD1 CSMD3 DNAH11 DNAH5 ERICH3 FAM135B FLG KMT2D KRAS LRP1B MUC16 MUC17 NAV3 PCDH15 PCLO RYR1 RYR2 SI SYNE1 TNR TP53 TTN USH2A XIRP2 ZFHX4
Column: 12920_2022_1184_MOESM3_ESM.xlsx-Table_S14-Unnamed_6
Caption: CIBERSORT algorithm. Feature engineering was conducted to filter OS-unrelated and cluster2-irrelevant variables (Additional file **3**)  Additional file 3. Supplementary Tables (S7-21)

Genes (21): ALK BRAF CSMD3 EGFR ERBB2 FGFR1 KRAS LRP1B MET MSH2 MUC16 PIK3CA POLD1 POLE ROS1 RYR2 RYR3 STK11 SYNE1 TP53 TTN
Column: 12920_2022_1184_MOESM3_ESM.xlsx-Table_S15-Table_S15_Mutation_landscapes_of_several_important_genes_in_each_clusters
Caption: CIBERSORT algorithm. Feature engineering was conducted to filter OS-unrelated and cluster2-irrelevant variables (Additional file **3**)  Additional file 3. Supplementary Tables (S7-21)

Genes (14): ALK BRAF CSMD3 ERBB2 FGFR1 KRAS MET MSH2 PIK3CA POLD1 POLE ROS1 RYR3 STK11
Column: 12920_2022_1184_MOESM3_ESM.xlsx-Table_S16-Table_S16_Chi-square_test_of_several_gene_mutations_among_different_clusters
Caption: CIBERSORT algorithm. Feature engineering was conducted to filter OS-unrelated and cluster2-irrelevant variables (Additional file **3**)  Additional file 3. Supplementary Tables (S7-21)

Paper: PMC8862473 (part 1 of 3)
